Paper: PMC9980352
Gene lists read by software from the paper's tables and supplementary files (Rummagene). Names were converted to human gene symbols, whatever the organism studied; row order is not kept.

Column: jitc-2022-006234supp018.xlsx-Sheet1-Table_S11_Differential_RNA_expression_between_post-_and_pre-treatment
Genes (41): ALCAM, ANXA1, C3, CD9, CDH1, COX6A1, COX6B1, CST2, CTNNB1, DSC3, DST, EGFR, EPCAM, FBP1, FLNA, FN1, GNAS, GPI, H3-5, H3C10, JUP, KRT17, KRT19, KRT5, LAMA5, LAMB3, LAMP1, LDHB, LY6E, MCM7, MMP11, NDUFB4, PCNA, PPL, RAB7A, RAD21, RIGI, SOX2, SPP1, UBC, VEGFA

Column: jitc-2022-006234supp003.xlsx-Sheet1-Table_S3_Gene_list_for_signatures_of_cell_function_immune_response_metabolism_and_signaling_pathway
Genes (1610): ABL1, ACOT12, ACSF3, ACTA2, ACTB, ACTR3B, ACVR1B, ACVR1C, ACVR2A, ACY1, ADA, ADAM12, ADGRE1, ADGRE5, ADH4, ADH6, ADM, ADORA2A, AFDN, AKR1C4, AKT1, AKT2, AKT3, ALCAM, ALDOA, ALDOC, ALK, ALKBH2, ALKBH3, AMER1, AMH, ANGPT1, ANGPT2, ANGPTL4, ANKRD28, ANLN, ANP32B, ANXA1, APC, APH1B, API5, APLNR, APOA1, APOA2, APOA4, APOB, APOC2, APOC3, APOE, APOL6, APOM, APP, AR, AREG, ARG1, ARG2, ARID1A, ARID1B, ARID2, ARNT, ARNT2, ASCL1, ASL, ASNS, ASPA, ASPG, ASPNAT, ASXL1, ATF1, ATF2, ATF3, ATG10, ATG12, ATG16L1, ATG5, ATG7, ATM, ATOX1, ATP11C, ATP2A2, ATP5F1D, ATP5ME, ATR, ATRX, AURKA, AURKB, AXIN1, AXIN2, AXL, B2M, BAD, BAG1, BAIAP3, BAMBI, BAP1, BATF, BAX, BBC3, BBS1, BCAT1, BCL10, BCL2, BCL2A1, BCL2L1, BCL6, BCL6B, BCOR, BDNF, BID, BIRC3, BIRC5, BIRC7, BLM, BLNK, BLVRA, BMI1, BMP2, BMP4, BMP5, BMP6, BMP7, BMP8A, BMPR1B, BNIP3, BNIP3L, BRAF, BRCA1, BRCA2, BRD2, BRD3, BRD4, BRD7, BRIP1, BST1, BST2, BTK, BTLA, C1QBP, C1R, C3, C3AR1, C5, C5AR1, CACNA1C, CACNA1D, CACNA1E, CACNA1G, CACNA1H, CACNA2D1, CACNA2D2, CACNA2D3, CACNA2D4, CACNB2, CACNB3, CACNB4, CACNG1, CACNG4, CACNG6, CALML3, CALML5, CALML6, CAMK2B, CAPN2, CARD11, CASP1, CASP10, CASP12, CASP3, CASP7, CASP8, CASP9, CBL, CBLC, CCL1, CCL11, CCL13, CCL14, CCL15, CCL16, CCL17, CCL18, CCL19, CCL2, CCL20, CCL21, CCL22, CCL23, CCL24, CCL25, CCL26, CCL27, CCL28, CCL4, CCL5, CCL7, CCL8, CCNA1, CCNA2, CCNB1, CCNB3, CCND1, CCND2, CCND3, CCNE1, CCNE2, CCNO, CCR1, CCR2, CCR3, CCR4, CCR5, CCR6, CCR7, CCR9, CCRL2, CD14, CD160, CD164, CD19, CD1A, CD1B, CD1C, CD1D, CD1E, CD2, CD200, CD209, CD22, CD24, CD244, CD27, CD274, CD276, CD28, CD300A, CD33, CD34, CD36, CD38, CD3D, CD3E, CD3G, CD4, CD40, CD40LG, CD44, CD55, CD58, CD59, CD6, CD63, CD68, CD70, CD80, CD81, CD84, CD86, CD8A, CD8B, CD9, CD96, CD99, CDC14A, CDC14B, CDC20, CDC25A, CDC25B, CDC25C, CDC6, CDC7, CDH1, CDH11, CDH2, CDH3, CDH5, CDK1, CDK2, CDK4, CDK6, CDKN1A, CDKN1B, CDKN1C, CDKN2A, CDKN2B, CDKN2C, CDKN2D, CEBPA, CEBPB, CEBPE, CENPF, CEP55, CES3, CFP, CHAD, CHEK1, CHEK2, CHUK, CKLF, CLCF1, CLEC7A, CMKLR1, CNOT2, CNTFR, COL11A1, COL11A2, COL17A1, COL1A1, COL1A2, COL24A1, COL27A1, COL2A1, COL3A1, COL4A3, COL4A4, COL4A5, COL4A6, COL5A1, COL5A2, COL6A3, COL6A6, COLEC12, COMP, COX4I1, COX5B, COX6A1, COX6B1, COXFA4L2, CPA3, CPSF7, CR2, CRABP2, CREB1, CREB3L1, CREB3L3, CREB3L4, CREB5, CREBBP, CRLF2, CSF1, CSF1R, CSF2, CSF2RB, CSF3, CSF3R, CTLA4, CTNNB1, CTSG, CTSH, CTSL, CTSS, CTSW, CUL1, CX3CL1, CX3CR1, CXADR, CXCL1, CXCL10, CXCL11, CXCL12, CXCL13, CXCL14, CXCL16, CXCL2, CXCL3, CXCL5, CXCL6, CXCL8, CXCL9, CXCR1, CXCR2, CXCR3, CXCR4, CXCR5, CXCR6, CXXC4, CXXC5, CYBB, CYFIP2, CYLD, CYP19A1, CYP8B1, DAB2, DACH2, DAXX, DDB2, DDIT3, DDIT4, DEPTOR, DGLUCY, DKK1, DKK2, DKK4, DLL1, DLL3, DLL4, DMBT1, DNMT1, DNMT3A, DOCK9, DSC3, DSP, DST, DTX1, DTX3, DTX3L, DTX4, DUOX1, DUSP1, DUSP10, DUSP2, DUSP4, DUSP5, DUSP6, DUSP8, E2F1, E2F3, E2F4, E2F5, EBI3, ECSIT, EDN1, EFNA1, EFNA2, EFNA3, EFNA5, EGF, EGFR, EGR1, EGR2, EHHADH, EIF2AK2, EIF4EBP1, EIF5AL1, ELANE, ELK1, ELMO1, ELOB, ENDOG, ENG, ENO1, ENTPD1, EOMES, EP300, EPCAM, EPHA2, EPM2AIP1, EPO, EPOR, ERBB2, ERCC2, ERCC3, ERCC6, ERG, ERO1A, ESR1, ESR2, ETS1, ETS2, ETV1, ETV4, ETV7, EWSR1, EXO1, EYA1, EZH2, F13A1, F2RL1, FAAP24, FADD, FAM124B, FANCA, FANCB, FANCC, FANCE, FANCF, FANCG, FANCL, FAS, FASLG, FBP1, FBXW7, FCAR, FCER2, FCGR1A, FCGRT, FEN1, FEZ1, FGF1, FGF10, FGF11, FGF12, FGF13, FGF14, FGF16, FGF17, FGF18, FGF19, FGF2, FGF20, FGF21, FGF22, FGF23, FGF3, FGF4, FGF5, FGF6, FGF7, FGF8, FGF9, FGFR1, FGFR2, FGFR3, FGFR4, FH, FLG, FLNA, FLNB, FLNC, FLT1, FLT3, FLT3LG, FN1, FOLH1, FOS, FOSL1, FOXA1, FOXA2, FOXC1, FOXJ1, FOXL2, FOXM1, FOXO4, FPR1, FPR2, FPR3, FST, FSTL3, FUBP1, FUT4, FUT5, FUT7, FUT8, FYN, FZD1, FZD10, FZD2, FZD3, FZD4, FZD5, FZD6, FZD7, FZD8, FZD9, G6PD, GABPA, GADD45A, GADD45B, GADD45G, GADL1, GAS1, GATA1, GATA2, GATA3, GBP1, GBP2, GBP4, GDF6, GHR, GIMAP4, GLI1, GLI3, GLS, GLUD1, GLUL, GNA11, GNAQ, GNAS, GNG12, GNG4, GNG7, GNGT1, GOT1, GOT2, GPC4, GPI, GPR160, GPSM3, GPT, GPX1, GPX4, GRB2, GRB7, GRIA3, GRIN1, GRIN2A, GRIN2B, GSK3B, GTF2H3, GTF3C1, GUSB, GZMA, GZMB, GZMH, GZMK, GZMM, H2AX, H3-3A, H3-5, H3C10, H3C2, H3C8, HACD2, HAMP, HAVCR2, HCK, HDAC1, HDAC10, HDAC11, HDAC2, HDAC3, HDAC4, HDAC5, HDAC6, HDC, HELLS, HES1, HES5, HEY1, HGF, HHEX, HHIP, HIF1A, HK1, HK2, HLA-A, HLA-B, HLA-C, HLA-DMA, HLA-DMB, HLA-DOA, HLA-DOB, HLA-DPA1, HLA-DPB1, HLA-DQA1, HLA-DQA2, HLA-DQB1, HLA-DRA, HLA-DRB3, HLA-DRB4, HLA-DRB5, HLA-E, HLA-F, HLA-G, HMGA1, HMGA2, HMGB1, HMGN5, HNF1A, HOXA10, HOXA11, HOXA9, HPGD, HPRT1, HRAS, HSD11B1, HSD17B8, HSP90B1, HSPA1A, HSPA2, HSPA6, HSPB1, IBSP, ICAM1, ICAM2, ICAM3, ICAM4, ICAM5, ICOS, ICOSLG, ID1, ID2, ID4, IDH1, IDH2, IDO1, IFI27, IFI35, IFI6, IFIT1, IFIT2, IFIT3, IFITM1, IFITM2, IFNA1, IFNA2, IFNA8, IFNAR1, IFNAR2, IFNB1, IFNG, IFNGR1, IFNGR2, IFNL1, IFNL2, IFT70A, IGF1, IGF1R, IGF2R, IGFBP3, IHH, IKBKB, IKBKG, IL10, IL10RA, IL11, IL11RA, IL12A, IL12B, IL12RB1, IL12RB2, IL13, IL13RA1, IL13RA2, IL15, IL15RA, IL16, IL17A, IL17B, IL17F, IL17RA, IL17RB, IL18, IL18R1, IL18RAP, IL19, IL1A, IL1B, IL1R1, IL1R2, IL1RAP, IL1RAPL2, IL1RN, IL2, IL20RA, IL20RB, IL21, IL21R, IL22, IL22RA1, IL22RA2, IL23A, IL23R, IL24, IL25, IL26, IL27, IL2RA, IL2RB, IL2RG, IL3, IL32, IL33, IL33R, IL34, IL36R, IL3RA, IL4, IL4R, IL5, IL5RA, IL6, IL6R, IL6ST, IL7, IL7R, IL9, ILF3, INHBA, INHBB, INPP5D, IRAK1, IRAK2, IRAK3, IRAK4, IRF1, IRF2, IRF3, IRF4, IRF5, IRF7, IRF8, IRF9, IRGM, IRS1, ISG15, ISG20, ITCH, ITGA1, ITGA2, ITGA2B, ITGA3, ITGA4, ITGA5, ITGA6, ITGA7, ITGA8, ITGA9, ITGAE, ITGAL, ITGAM, ITGAV, ITGAX, ITGB1, ITGB2, ITGB3, ITGB4, ITGB6, ITGB7, ITGB8, ITK, ITPK1, JADE1, JAG1, JAG2, JAK1, JAK2, JAK3, JAM3, JAML, JUN, JUNB, JUP, KAT2B, KDM5C, KDM6A, KDR, KEAP1, KIF2C, KIT, KITLG, KLF4, KLRB1, KLRC1, KLRD1, KLRF1, KLRG1, KLRK1, KMT2C, KMT2D, KRAS, KRT1, KRT10, KRT14, KRT17, KRT18, KRT19, KRT5, KRT7, KYAT1, L1CAM, LAG3, LAIR1, LAIR2, LAMA1, LAMA3, LAMA5, LAMB3, LAMB4, LAMC2, LAMC3, LAMP1, LAMP2, LAMP3, LAT, LBP, LCK, LCN2, LCOR, LCP1, LDHA, LDHB, LEF1, LEFTY1, LEFTY2, LEP, LEPR, LFNG, LGALS9, LGR5, LIF, LIFR, LIG4, LILRA1, LILRA3, LILRA4, LILRA5, LILRB1, LILRB2, LILRB3, LILRB4, LOXL2, LRP1, LRP2, LRP5, LRP6, LRRC32, LRRN3, LTA, LTB, LTBP1, LTBR, LY9, LY96, LYN, MAD2L2, MAF, MAML2, MAP2K1, MAP2K2, MAP2K4, MAP2K6, MAP3K1, MAP3K12, MAP3K13, MAP3K14, MAP3K20, MAP3K5, MAP3K7, MAP3K8, MAP4K2, MAPK1, MAPK10, MAPK11, MAPK12, MAPK14, MAPK3, MAPK8, MAPK8IP1, MAPK8IP2, MAPK9, MAPKAPK2, MAPT, MARCO, MBL2, MBNL1, MBNL3, MCAM, MCAT, MCL1, MCM2, MCM4, MCM5, MCM7, MDC1, MDM2, MDM4, ME2, MECOM, MED12, MEF2C, MELK, MEN1, MERTK, MET, MFGE8, MFNG, MGMT, MIA, MIB1, MICA, MICB, MIF, MKI67, MLF1, MLH1, MLLT3, MLPH, MMP1, MMP3, MMP7, MMP9, MNAT1, MNX1, MPL, MPO, MPPED1, MRC1, MRE11, MRM2, MS4A1, MSH2, MSH6, MSR1, MSRB2, MST1R, MTF1, MTF2, MTOR, MUC1, MUTYH, MX1, MXI1, MYB, MYBL2, MYC, MYCN, MYD88, NAALAD2, NANOG, NASP, NAT1, NBN, NCAM1, NCF4, NCOR1, NCOR2, NCR1, NDC1, NDC80, NDUFA1, NDUFA11, NDUFA12, NDUFA13, NDUFA2, NDUFA3, NDUFA6, NDUFA7, NDUFB1, NDUFB10, NDUFB11, NDUFB4, NDUFB7, NDUFB8, NDUFS7, NDUFS8, NECTIN1, NECTIN2, NEFL, NEIL1, NF1, NF2, NFATC1, NFATC2, NFATC3, NFATC4, NFE2L2, NFKB1, NFKB2, NFKBIA, NFKBIE, NFKBIZ, NGF, NGFR, NKD1, NKX2-1, NKX3-1, NOD1, NOD2, NODAL, NOG, NOS1, NOS2, NOS3, NOTCH1, NOTCH2, NOTCH3, NOX1, NPM1, NPM2, NR4A1, NR4A3, NRAS, NRP1, NSD1, NSD2, NSD3, NT5E, NTF3, NTHL1, NTRK1, NTRK2, NUF2, NUMBL, NUP107, NUPR1, OAS1, OAS2, OAS3, OASL, OAT, OLR1, OPN3, ORC6, OSM, OTC, P2RY13, P4HA1, P4HA2, PAK3, PAK5, PALMD, PARP12, PARP4, PARP9, PAX3, PAX5, PAX8, PBK, PBRM1, PBX1, PBX3, PC, PCK1, PCK2, PCNA, PDCD1, PDCD1LG2, PDGFA, PDGFB, PDGFC, PDGFD, PDGFRA, PDGFRB, PDK1, PDPN, PDZK1IP1, PEBP1, PECAM1, PF4, PFKFB3, PFKM, PGF, PGM2, PGR, PHF6, PHGDH, PIAS4, PIK3CA, PIK3CB, PIK3CD, PIK3CG, PIK3R1, PIK3R2, PIK3R3, PIK3R5, PIM1, PIN1, PITX2, PKM, PKMYT1, PKP3, PLA1A, PLA2G10, PLA2G1B, PLA2G2A, PLA2G3, PLA2G4A, PLA2G4C, PLA2G4E, PLA2G4F, PLA2G5, PLA2G6, PLAT, PLAU, PLCB1, PLCB4, PLCE1, PLCG2, PLD1, PLK1, PLOD2, PMAIP1, PMCH, PML, PMS2, PNMA1, PNOC, POLB, POLD1, POLD4, POLE2, POLR1G, POLR2A, POLR2D, POLR2H, POLR2J, POU2AF1, POU2F2, POU5F1, PPARG, PPARGC1A, PPARGC1B, PPBP, PPL, PPP2CB, PPP2R1A, PPP2R2B, PPP2R2C, PPP2R3A, PPP3CA, PPP3CB, PPP3CC, PPP3R1, PPP3R2, PRC1, PRDM1, PRDX5, PRF1, PRKAA2, PRKACA, PRKACB, PRKACG, PRKAR1B, PRKAR2A, PRKAR2B, PRKCA, PRKCB, PRKCD, PRKCE, PRKCG, PRKDC, PRKX, PRL, PRLR, PRMT8, PROM1, PRR5, PRUNE1, PSAT1, PSEN1, PSEN2, PSMB10, PSMB2, PSMB5, PSMB7, PSMB8, PSMB9, PSMC4, PSMD7, PSPH, PTCD2, PTCH1, PTCRA, PTEN, PTGDR2, PTGER4, PTGS2, PTPN11, PTPN5, PTPRC, PTPRR, PTTG1, PTTG2, PURA, PVR, PYCR1, PYCR2, PYCR3, RAB7A, RAC1, RAC2, RAC3, RAD21, RAD50, RAD51, RAD51C, RAD52, RAF1, RAG1, RANBP2, RASA4, RASAL1, RASGRF1, RASGRF2, RASGRP1, RASGRP2, RB1, RBL2, RBP4, RBX1, REL, RELA, RELB, RELN, REPS1, RET, RFC3, RFC4, RGMB, RHOA, RHOB, RICTOR, RIGI, RIMKLA, RIMKLB, RIN1, RIPK1, RIPK2, RIPK3, RNF43, RNLS, ROCK1, ROR2, RORA, RORC, RPA3, RPL23, RPL7A, RPLP0, RPS27A, RPS6, RPS6KA5, RPS6KA6, RPS6KB1, RPTOR, RRAD, RRAS2, RRM2, RSAD2, RUNX1, RUNX1T1, RUNX3, RXRG, RYBP, S100A12, S100A7, S100B, SAA1, SAMSN1, SDHA, SELE, SELENOK, SELL, SELP, SELPLG, SERINC1, SERINC2, SERINC3, SERINC5, SERPINA1, SERPINB2, SERPINB5, SETBP1, SETD2, SF3B1, SFN, SFRP1, SFRP2, SFRP4, SFXN1, SGK1, SGK2, SH2B2, SH2D1A, SH2D1B, SHC1, SHC2, SHC3, SHC4, SIGIRR, SIGLEC1, SIGLEC5, SIGLEC8, SIN3A, SIRPA, SIRPB2, SIRT4, SIX1, SKP1, SKP2, SLAMF1, SLAMF6, SLAMF7, SLC11A1, SLC16A1, SLC16A2, SLC1A5, SLC25A1, SLC2A1, SLC39A6, SLC7A5, SMAD2, SMAD3, SMAD4, SMAD5, SMAD9, SMAP1, SMARCA4, SMARCB1, SMC1A, SMC1B, SMC3, SMO, SMPD3, SNAI1, SNAI2, SNCA, SOCS1, SOCS2, SOCS3, SOD1, SOD2, SOS1, SOS2, SOST, SOX10, SOX11, SOX17, SOX2, SOX9, SP1, SPINK1, SPINK5, SPN, SPO11, SPOP, SPP1, SPRED1, SPRY1, SPRY2, SPRY4, SRD5A2, SREBF1, SRP54, SRR, SRSF2, SSX1, ST6GAL1, STAG2, STAT1, STAT2, STAT3, STAT4, STAT5B, STAT6, STK11, STMN1, SUV39H2, SYCP1, SYK, SYT17, TAB1, TACSTD2, TAF3, TAL1, TANK, TAP1, TAP2, TBK1, TBL1XR1, TBP, TBXAS1, TCF3, TCF7, TCF7L1, TCL1A, TCL1B, TDO2, TECR, TERT, TET2, TFDP1, TFE3, TFRC, TGFB1, TGFB2, TGFB3, TGFBR1, TGFBR2, THBS1, THBS4, THEM4, THY1, TIAM1, TICAM1, TICAM2, TIGIT, TIRAP, TLR2, TLR4, TLR6, TLR9, TLX1, TMEFF2, TMEM163, TMEM45B, TMPRSS2, TNC, TNF, TNFAIP3, TNFRSF10A, TNFRSF10B, TNFRSF10C, TNFRSF10D, TNFRSF11A, TNFRSF11B, TNFRSF12A, TNFRSF13B, TNFRSF13C, TNFRSF14, TNFRSF17, TNFRSF18, TNFRSF1A, TNFRSF1B, TNFRSF25, TNFRSF4, TNFRSF8, TNFRSF9, TNFSF10, TNFSF11, TNFSF12, TNFSF13, TNFSF13B, TNFSF14, TNFSF15, TNFSF18, TNFSF4, TNFSF8, TNFSF9, TNKS, TNN, TNR, TOLLIP, TOP2A, TOX, TP53, TP73, TPI1, TPM1, TPO, TPR, TPTE, TRAF1, TRAF2, TRAF3, TRAF6, TRAT1, TREM1, TREM2, TRIM21, TSC1, TSHR, TSLP, TSPAN7, TTK, TTPA, TTR, TUBB, TWF1, TWIST1, TWIST2, TXK, TXN2, TXNIP, TYK2, TYMP, TYMS, U2AF1, UBA7, UBB, UBC, UBE2C, UBE2T, UQCR10, UQCR11, UQCRQ, USP9Y, UTY, VCAM1, VCAN, VEGFA, VEGFB, VEGFC, VEGFD, VHL, VSIR, VTCN1, WDR76, WEE1, WIF1, WIPF1, WNT10A, WNT10B, WNT11, WNT16, WNT2, WNT2B, WNT3, WNT3A, WNT4, WNT5A, WNT5B, WNT6, WNT7A, WNT7B, WRN, WT1, XCR1, XPA, XRCC4, YTHDF2, ZAP70, ZBTB16, ZBTB20, ZBTB32, ZC3H12A, ZEB1, ZEB2, ZIC2, ZNF205

Column: jitc-2022-006234supp019.xlsx-Stroma-Table_S12A_Proteins_used_to_construct_the_signature_of_stroma
Genes (10): BCL2, CD14, CD274, CD276, CD4, HAVCR2, PTEN, PTPRC, TNFRSF18, VSIR

Column: jitc-2022-006234supp019.xlsx-Stroma-Unnamed_1
Genes (17): B2M, BCL2, CD14, CD274, CD276, CD4, FAP, HAVCR2, ITGAX, MLANA, PGR, PTEN, PTPRC, TNFRSF18, TNFRSF9, TNFSF4, VSIR

Column: jitc-2022-006234supp019.xlsx-Tumor-Table_S12B_Proteins_used_to_construct_the_signature_of_tumor
Genes (8): BCL2, CD14, CD274, CD276, CD34, PTEN, STING1, TNFRSF18

Column: jitc-2022-006234supp019.xlsx-Tumor-Unnamed_1
Genes (11): BCL2, CD14, CD274, CD276, CD34, PGR, PTEN, PTPRC, STING1, TNFRSF18, TNFSF4

Column: jitc-2022-006234supp015.xlsx-Sheet1-Unnamed_1
Genes (13): B2M, BCL2, CD14, CD274, CD276, CD34, CD4, HAVCR2, PTEN, PTPRC, STING1, TNFRSF18, VSIR

Column: jitc-2022-006234supp009.xlsx-Sheet1-Table_S6_Differential_RNA_expression_between_stromal_and_tumor_regions
Genes (63): A2M, ACTA2, ALDOA, B2M, C1QA, C1QB, C1R, C1S, CALML5, CCL18, CCL2, CCND1, CD14, CD24, CD53, CD68, CDH1, CEACAM6, CHIT1, COL1A1, COL1A2, COL3A1, COL5A1, COL6A3, CRABP2, CTSS, CYBB, DSP, EPCAM, ERBB2, FN1, HLA-DRA, HLA-DRB3, HLA-DRB4, HSPB1, IFI27, IFI6, ITGA3, ITGB2, JUP, KRT17, KRT18, KRT19, KRT7, LAMB3, LCN2, LCP1, MIF, MMP9, MUC1, NKX2-1, PTPRC, S100A9, SERPINA1, SERPING1, SFRP2, SFRP4, SPP1, TACSTD2, THBS1, THY1, VCAN, VEGFA

Column: jitc-2022-006234supp002.xlsx-Sheet1-Table_S2_Protein_markers_for_panels_of_Pan-Tumor_Immune_Cell_Profiling_Immune_Cell_Typing_and_IO_Drug_Target
Genes (26): ARG1, B2M, CD14, CD163, CD274, CD276, CD34, CD4, CD68, CD8A, CEACAM8, CTLA4, FAP, FOXP3, GAPDH, GZMB, IDO1, LAG3, NCAM1, PTEN, PTPRC, S100B, SMN1, STING1, TNFRSF18, VSIR

Column: jitc-2022-006234supp011.xlsx-Sheet1-Unnamed_1
Genes (7): CD14, CD4, CD8A, CEACAM8, FOXP3, GZMB, NCAM1
